Paper: PMC5789890 (part 1 of 4)
Gene lists read by software from the paper's tables and supplementary files (Rummagene). Names were converted to human gene symbols, whatever the organism studied; row order is not kept.

Column: 41598_2018_20287_MOESM5_ESM.xlsx-Supp_4a_Top_500_Targets-Gene_Symbol
Caption: each experimental condition compared to baseline, identified large alterations in DNA methylation profiles (Fig. **4A**)  Supplementary File 4 (SM5)
Genes (322): A4GALT, AACS, ABCA3, ABCA4, ABCB1, ABCB11, ACOT4, ACSL1, ADAMTS17, ADARB2, ADCY9, ADGRB1, ADRA1B, ADSS1, AFF3, ALDH3B2, ALPL, AMPD2, ANKFN1, ANO10, APLP1, ARFGAP2, ARFRP1, ARHGAP27, ARHGEF10L, ARL4A, ART3, ASTN2, ATMIN, ATP1B2, ATP6V0A1, ATXN7L1, AXIN1, BANK1, BCL9, BICC1, BICDL1, BIN3, BNIP3, BRINP2, BRIP1, C11orf24, C1QL1, C22orf23, C4B_2, C8B, CACNA1H, CALB2, CAMK4, CAMTA1, CARD9, CCND3, CD36, CDH3, CDKAL1, CDRT15, CELF5, CERKL, CHD6, CLEC7A, CMYA5, CNTN2, CNTNAP2, COL23A1, COL27A1, CORO2B, CPED1, CPT1A, CREBRF, CRYL1, CTNNA1, CTTN, CTTNBP2NL, CXXC5, CYP26C1, DCAF7, DCTN5, DIP2C, DLG3, DLGAP2, DNHD1, DTX4, DYRK4, EFCAB5, EGR4, ERRFI1, ESYT2, FAM161B, FAM227A, FBXL17, FKBPL, FREM2, FZD7, GABBR2, GAS2, GAS7, GCFC2, GCLM, GMIP, GNPTAB, GOT1L1, GPC1, GPRC5A, GREB1, GRIK2, GSDMB, HEG1, HIPK4, HOXB1, HOXC10, HOXC13, HSPD1, IGBP1, IGF2BP3, IL15RA, IL19, INTS10, INTS15, ITLN1, ITPK1, ITSN2, JADE2, KANSL1L, KCNG3, KLB, KLF13, KLF8, KLHDC1, KLHDC4, KLHL22, KLRC2, KREMEN1, KSR2, LHFPL2, LILRB1, LIME1, LITAF, LRMDA, LRPAP1, LRRC27, LRRC58, LTB, LYAR, MAFF, MAGI2, MAMDC4, MAN2B1, MAP3K7, MAP4, MAPK14, MBD1, MBOAT2, MED16, MED28, MGMT, MICAL3, MIPOL1, MRPS27, MSL2, MTFR1L, MYLK4, MYO10, MYO16, MYT1L, N4BP3, NARS1, NAXD, NCOA6, NFE2L3, NR2F6, NR3C1, NRXN1, NSG1, NTM, NUB1, NUDT19, NUP205, NYX, OAZ1, OBSL1, ODF2, OPA1, OXSM, PAGE4, PALD1, PALLD, PARL, PARP1, PARP4, PARPBP, PBK, PCCA, PCF11, PCSK6, PENK, PHB1, PIANP, PJA2, PLAAT3, PLCB3, PLEKHM1, POLR1A, PPL, PRAMEF4, PRKAR1B, PRKAR2B, PRKCD, PRKCZ, PRLHR, PRPF38B, PRR15, PRRT1, PTGES3L-AARSD1, PTH1R, PTPRJ, PXN, PYCARD, RAB27A, RAB3IL1, RASD2, RASSF5, RBM20, RNASE8, RNF14, RNF19A, RNF213, RPL35A, RPRML, RRM2B, RSU1, RTN1, RUBCNL, SACK1H, SAMD11, SCAPER, SDK1, SEPHS2, SETD3, SINHCAF, SLC1A4, SLC25A37, SLC36A1, SLC47A2, SLC7A1, SLC9A1, SLITRK1, SMPD3, SNRK, SORCS1, SPATA46, SPHKAP, SQLE, ST6GALNAC5, STAG1, STAMBPL1, STIM1, STX4, TACC2, TAF6L, TAPBP, TBC1D2, TCF24, TENM4, TENT4A, TENT5A, TESC, TFAP2A, TM6SF1, TMC6, TMEM131L, TMEM212, TMTC2, TNRC18, TPP1, TRAF1, TRAM1L1, TRDMT1, TSHZ1, TSPAN5, TTC6, TTLL12, TTN, TTYH1, UBA1, UBAC1, UBE2V2, UBE4A, UBR5, UFD1, UNC45A, USF1, USP10, USP48, VAPB, VDAC2, VGLL4, VPS13D, VPS52, WBP2NL, WDHD1, WFDC1, WSCD2, WT1, WWC2, YWHAZ, ZBTB46, ZBTB7C, ZC3H11D, ZDHHC23, ZEB2, ZFP2, ZKSCAN1, ZNF383, ZNF416, ZNF496, ZNF512B, ZNF536, ZNF562, ZNF609, ZNF680, ZNF697, ZNF746

Column: 41598_2018_20287_MOESM5_ESM.xlsx-Supp_4b_Frequency_of_CpG_Site-Unnamed_0; 41598_2018_20287_MOESM6_ESM.xlsx-Supp_5-Unnamed_1
Caption: each experimental condition compared to baseline, identified large alterations in DNA methylation profiles (Fig. **4A**)  Supplementary File 4 (SM5)
Genes (72): ABCB1, ADSS1, AFF3, APLP1, ART3, AXIN1, BICC1, BNIP3, C11orf24, C4B_2, C8B, CACNA1H, CAMK4, CNTNAP2, CPED1, CPT1A, DLGAP2, FBXL17, FKBPL, FREM2, GAS7, GMIP, GOT1L1, GRIK2, HEG1, HIPK4, HOXB1, HOXC10, HOXC13, HSPD1, IGF2BP3, IL19, ITPK1, KLHDC1, KSR2, LIME1, LTB, MICAL3, MTFR1L, MYO10, MYO16, NR2F6, NUB1, NUP205, ODF2, OPA1, PARL, PBK, PLAAT3, PTH1R, RBM20, RNF14, RPL35A, RSU1, SETD3, SORCS1, SPHKAP, STAG1, STAMBPL1, STIM1, TCF24, TENT4A, TM6SF1, TRAF1, TTYH1, UBR5, UNC45A, VGLL4, WDHD1, ZC3H11D, ZFP2, ZNF562

Column: 41598_2018_20287_MOESM5_ESM.xlsx-Supp_4c_Base_v_Loading-Gene_Symbol
Caption: each experimental condition compared to baseline, identified large alterations in DNA methylation profiles (Fig. **4A**)  Supplementary File 4 (SM5)
Genes (1503): AACS, ABCA3, ABCA4, ABCC10, ABCC5, ABHD12, ABHD3, ACACB, ACAD11, ACADS, ACAN, ACIN1, ACKR2, ACSL1, ACSL5, ACSM3, ACTL10, ACTR3, ADAM17, ADAM9, ADAMTS13, ADAMTS16, ADAMTS3, ADAMTS8, ADAMTSL1, ADCY2, ADCY3, ADCY5, ADCY9, ADGRA1, ADGRB1, ADGRG1, ADIPOR2, ADSS1, ADSS2, AEBP1, AFF1, AFF4, AFG2B, AGAP1, AGBL5, AGPAT3, AHNAK2, AIFM2, AIMP2, AIP, AJAP1, AKTIP, ALDH3A2, ALDH6A1, ALDOA, ALG12, ALG5, ALPK1, ALX4, AMBRA1, AMER2, AMMECR1, ANAPC11, ANGPTL5, ANGPTL6, ANK1, ANK2, ANK3, ANKRD11, ANKRD13D, ANKRD33B, ANKS6, ANXA6, AP1G2, APBB2, APEH, APLP1, ARAP1, AREL1, ARFGEF1, ARHGAP10, ARHGAP22, ARHGAP23, ARHGAP24, ARHGAP27, ARHGAP39, ARHGAP45, ARHGEF10L, ARHGEF18, ARID1A, ARID1B, ARL6IP5, ARL8B, ARMC2, ARMC6, ART3, ARX, ASAP3, ASIC2, ASL, ATF6, ATF7, ATF7IP, ATG10, ATG14, ATMIN, ATOX1, ATP10D, ATP13A2, ATP2B2, ATP5F1E, ATP5IF1, ATP6V0B, ATP6V1C1, ATRNL1, ATXN7, AUTS2, AVPR2, AXIN1, BABAM1, BACE2, BACH2, BAG3, BAG4, BAG5, BAHCC1, BANK1, BAP1, BARX2, BAZ1A, BCAR1, BCAR3, BCL2, BCL2L1, BCL2L11, BCL6B, BCL9, BCR, BDNF, BICC1, BICD2, BICDL1, BIN2, BIN3, BLTP3B, BLVRA, BMP7, BMS1, BNIP3L, BRD2, BRF1, BRI3, BRPF3, BSG, BTBD7, C12orf75, C17orf75, C19orf12, C19orf47, C1QL1, C4B_2, C6orf15, C8A, C9orf40, CABLES2, CACNA1E, CACNA1H, CACNA2D3, CADPS, CALN1, CAMK2B, CAMK4, CARD9, CASP8, CBFA2T2, CBFA2T3, CBLN1, CBX1, CCAR2, CCDC122, CCDC157, CCDC24, CCDC40, CCDC71L, CCDC86, CCDC91, CCNA2, CCND3, CCR3, CCSER2, CCT5, CD36, CD82, CDIP1, CDKAL1, CDKN3, CDRT15, CEBPA, CELF4, CELSR2, CENPS-CORT, CENPT, CEP131, CEP83, CERCAM, CFAP410, CFAP418, CFAP44, CFAP46, CFAP90, CGNL1, CHD6, CHD7, CHFR, CHI3L2, CHLSN, CHMP5, CHST8, CIITA, CIMAP1D, CLEC7A, CLIC1, CLIP2, CLK1, CLN8, CLSTN2, CLU, CLVS2, CLYBL, CMIP, CMTM7, CMYA5, CNN3, CNOT11, CNTN4, CNTN6, COCH, COG2, COG3, COL15A1, COL28A1, COL4A1, COL4A2, COMMD9, COQ8B, CORO2B, COX14, CPED1, CPNE7, CPO, CPSF3, CPSF4, CPSF6, CPT1A, CPXM1, CPXM2, CRAMP1, CREB3L1, CRELD1, CRHR1, CRHR2, CRLS1, CSAD, CSF1, CSMD1, CSMD3, CSNK1D, CSNK1E, CSNK1G3, CSNK2A1, CSNK2B, CT45A7, CTDSP2, CTDSPL, CTIF, CTNNA1, CTNS, CTRB2, CTTN, CTTNBP2NL, CUBN, CUTA, CUX2, CWC15, CXCL8, CXXC5, CYB561D2, CYFIP1, CYP27A1, CYP39A1, CYP3A7-CYP3A51P, DACH2, DAXX, DAZAP1, DAZL, DBX1, DCAF7, DCLK1, DCLRE1C, DCTN5, DDR1, DDX23, DDX39B, DEF8, DEFA4, DEFB134, DENND2D, DEPDC1B, DGAT1, DGKE, DGKG, DGKQ, DHCR7, DHDDS, DHH, DHX30, DHX34, DIP2C, DIPK2B, DIXDC1, DLG3, DLGAP1, DLGAP2, DLL1, DMGDH, DMTN, DNAAF8, DNAH12, DNAH3, DNAJC18, DNASE1L1, DNM2, DOC2B, DOCK7, DOK2, DPF3, DPH6, DPM3, DPP4, DPP6, DPYS, DPYSL2, DPYSL3, DPYSL5, DRC11, DRD5, DSE, DTNB, DUSP10, DUSP5, DYNLT2, DYSF, DYTN, EARS2, EBF4, ECEL1, EED, EEF2K, EEFSEC, EGFL7, EHHADH, EHMT2, EIF1, EIF1AD, EIF4E3, EIPR1, ELMO1, ELOVL5, ENDOD1, ENPP2, ENPP4, ENPP6, ENTREP2, EP400, EPB41L3, EPG5, EPHA4, EPHA5, EPHA6, EPS8, ERBB4, ERICH1, ESCO1, ESR1, ESRRG, ETV1, EVX1, EWSR1, EXT1, EXTL2, FAAP100, FAM131B, FAM151B, FAM171A1, FAM171A2, FAM174A, FAM180B, FAM219A, FAM221A, FAM234A, FAM47A, FAM47E-STBD1, FAM78A, FAM78B, FANCI, FANCM, FANK1, FARP1, FASLG, FASTKD2, FAT1, FAT4, FBLN1, FBP1, FBRSL1, FBXL17, FBXL7, FBXO43, FBXO45, FBXW4, FBXW9, FDXACB1, FFAR4, FGF12, FGF19, FGF4, FGF8, FGGY, FKBPL, FLNB, FMNL2, FNDC10, FNDC3A, FOSL2, FOXF2, FOXK1, FOXL2NB, FOXO3, FOXP1, FOXP4, FRMD4A, FRMD4B, FRY, FSTL4, FSTL5, FUCA1, FUCA2, FUS, FXR1, FXYD6-FXYD2, FYB1, FZD7, G3BP2, G6PC3, GAB1, GAB2, GABRD, GAK, GAL, GALC, GALNT15, GALNT17, GALNT5, GALNT9, GAREM2, GAS2, GAS2L1, GAS7, GATAD2A, GBA2, GCFC2, GCLM, GDF1, GDF10, GFI1, GFOD1, GFRA1, GFRA2, GGCX, GGT1, GHR, GIGYF1, GIGYF2, GIMAP8, GINS3, GIPR, GLI2, GLMN, GLRX3, GLS, GMCL1, GMEB2, GMIP, GNA12, GNAO1, GNL1, GNPDA1, GOPC, GOT1L1, GPATCH2, GPD1, GPR176, GPR26, GPR88, GPRC5A, GPRIN2, GPS1, GPSM3, GRAMD2A, GRB10, GRB14, GRB7, GRHL3, GRIA1, GRIA2, GRIA4, GRIK2, GRPEL2, GRPR, GSKIP, GSTM2, GSX2, GTF2E2, GTF2H4, GUCY1A1, GXYLT2, GZMH, H4C1, H4C6, HAMP, HCK, HDAC11, HDAC4, HEATR3, HEBP2, HECW2, HERPUD1, HEXD, HIRIP3, HIVEP3, HJV, HMGA2, HMSD, HOXA10, HOXA3, HOXA5, HOXB1, HOXC5, HOXC6, HPD, HS2ST1, HSD17B1, HSF5, HSPA2, HTATIP2, HUWE1, HYDIN, IARS2, ID4, IDNK, IDUA, IFI27, IFNAR1, IFNGR1, IFT46, IGBP1, IGF2, IGF2BP1, IGF2R, IGFBP7, IGSF10, IGSF21, IGSF3, IGSF9B, IL13RA1, IL15RA, IL18BP, IL19, IL4R, IL5RA, IMMP1L, INA, INSR, INTS1, INTS8, IPMK, IPO7, IQCK, IQSEC1, IQSEC3, IRAG1, IRAK3, IREB2, IRF2, IRF3, IRX3, ITCH, ITGA1, ITGA6, ITGA9, ITGB1BP1, ITGB7, ITGBL1, ITLN1, ITPK1, ITPR1, ITPRID1, ITSN1, ITSN2, JAM3, JPH3, KANK3, KANSL1, KAT2B, KATNB1, KAZN, KBTBD3, KCNB2, KCNC4, KCNG3, KCNG4, KCNH2, KCNJ6, KCNK1, KCNK2, KCNQ1, KCNQ3, KCTD10, KCTD11, KDELR1, KDM2B, KDM4C, KDM5D, KDM6B, KHDC1, KHDRBS2, KIAA0232, KIAA0586, KIAA1958, KIAA2012, KIF16B, KIF17, KIF19, KIF26B, KIF6, KLB, KLF13, KLF16, KLHL27, KLHL3, KLK11, KLRC2, KMT5B, KNDC1, KNL1, KNSTRN, KRT73, KRT80, KSR2, LAIR1, LAMA1, LAMA5, LASP1, LCMT1, LCN8, LEKR1, LGALS7, LGR6, LHFPL2, LHFPL3, LHFPL4, LHPP, LILRB1, LIME1, LIN28A, LIPI, LITAF, LOXHD1, LPCAT1, LRIF1, LRMDA, LRP1B, LRP5, LRRC37A3, LRRC3C, LRRC58, LRRC8B, LRRCC1, LRRFIP1, LRRK1, LRRN1, LRRTM4, LRTM1, LTB, LTBP4, LUC7L, LURAP1L, LY6G6D, LYNX1, LYPD5, LZTS3, MAD1L1, MAEA, MAFA, MAFF, MAGEC3, MAGI1, MAL, MAN1C1, MAP4, MAP6D1, MAPK14, MARK2, MATN2, MAX, MBD5, MBP, MC1R, MCF2L, MCF2L2, MCM3AP, MCTP1, MDFI, MDGA1, MEAK7, MECOM, MED12, MED12L, MED13L, MED16, MED27, MED31, MED4, MEF2D, MEIS2, MELTF, MEST, METAP1, METAP1D, METTL9, MFN2, MGLL, MGST3, MICAL3, MKLN1, MKS1, MKX, MLLT6, MLPH, MLYCD, MMP17, MMUT, MOK, MORC1, MORN1, MPPED1, MPPED2, MRC2, MRM2, MRPL11, MRPL23, MRPL28, MRPL39, MRPL48, MRPS23, MRPS33, MRRF, MSANTD3, MSI2, MSRA, MTA1, MTA3, MTFR1L, MTHFR, MTM1, MTMR1, MTMR11, MTRES1, MTSS2, MTUS1, MUC17, MUC5B, MUTYH, MVD, MXI1, MYADML2, MYCBPAP, MYH10, MYH8, MYH9, MYLK, MYLK4, MYO10, MYO18B, MYO1C, MYO1D, MYO7B, MYOC, MYOM3, MYOZ1, MYT1L, N4BP2L2, N4BP3, NAA60, NADK, NAP1L3, NAPB, NAPSA, NAXD, NCAPD3, NCAPH2, NCK2, NCKAP5L, NDE1, NDEL1, NDRG3, NDRG4, NDUFB4, NEBL, NEFL, NEK6, NEK7, NFASC, NFE2, NFE2L3, NGEF, NHSL2, NIBAN2, NIPSNAP1, NKX2-6, NKX6-1, NKX6-2, NLRP11, NODAL, NOS1, NOTO, NOVA2, NPAS3, NPIPB9, NR3C1, NRDE2, NRG1, NRG3, NRIP1, NRM, NRP2, NRXN1, NSD1, NSF, NSMCE2, NT5C2, NTF3, NTHL1, NTM, NUB1, NUDCD1, NUDT16L1, NUDT19, NUDT22, NUMA1, NUP133, NUP214, NUP85, NXPE3, NYX, OAF, OAT, OAZ2, OGDH, OLIG1, OPA1, OPHN1, OPN5, OR2L13, OR2T1, OR6C74, OR6P1, OSBPL10, OSBPL5, OXA1L, P3H1, PA2G4, PABPC5, PACRG, PACS1, PAFAH1B3, PAK4, PANK4, PANX1, PANX3, PAQR9, PARD3, PARD6A, PARP1, PARP11, PARPBP, PAX2, PAX7, PBK, PBX1, PCBP3, PCCA, PCDHA5, PCF11, PCNA, PCNX2, PCSK7, PDE4D, PDE7B, PDK1, PDLIM2, PDZD2, PDZD4, PEG3, PER2, PEX10, PEX19, PFKP, PGAP4, PGAP6, PGBD5, PGS1, PHACTR1, PHACTR4, PHB1, PHF20, PHF21A, PHF6, PHKA2, PHKB, PHYKPL, PIANP, PIAS4, PICK1, PIEZO2, PIGN, PIGQ, PIGS, PIGU, PIK3IP1, PITPNA, PITPNM3, PITX2, PKLR, PKN2, PKP2, PKP4, PLA2G4C, PLAAT3, PLCB3, PLCG2, PLCXD2, PLCZ1, PLD1, PLD6, PLEC, PLEKHA1, PLEKHA6, PLEKHA7, PLEKHB2, PLEKHG3, PLEKHG4, PLEKHM2, PLEKHO2, PLK2, PLK3, PLOD2, PLPP3, PLXNA2, PLXNA4, PLXNC1, PMM2, PMS1, PMVK, PNKD, PNMA8A, PNPLA7, POLD1, POLG, POLK, POLL, POLR1A, POLR1H, POLR2E, PPARA, PPARGC1B, PPCS, PPFIA3, PPID, PPIP5K2, PPM1A, PPM1D, PPM1E, PPP1R11, PPP1R18, PPP1R1C, PPP1R21, PPP2R2C, PPP2R2D, PPP2R3C, PPP4R3B, PPP4R4, PPP6R3, PQBP1, PRAME, PRDM1, PRDM11, PRDM16, PRKAG2, PRKCA, PRKCE, PRKCH, PRKCI, PRKCZ, PRLHR, PROSER2, PRPF18, PRPF38B, PRPH, PRR15, PRR5L, PRRC2B, PRSS36, PSMB1, PSMB10, PSMC6, PSME3IP1, PSRC1, PSTK, PSTPIP1, PTER, PTK2, PTPN4, PTPRE, PTPRF, PTPRJ, PTPRN2, PTPRT, PTPRZ1, PUS10, PWWP2B, PXYLP1, PYGM, QSOX2, QTGAL, QTMAN, RAB11FIP3, RAB11FIP4, RAB17, RAB21, RAB23, RAB27A, RAB30, RAB6A, RABEP2, RABGAP1L, RAD17, RALGAPA2, RANBP3, RANBP6, RAP1GAP2, RAP2A, RAPGEF4, RAPGEF6, RARA, RASAL2, RASEF, RASL11B, RASSF4, RASSF8, RAX2, RBBP7, RBFOX2, RBIS, RBM20, RBM24, RCAN2, RCAN3, RCE1, RCN1, REEP1, RESF1, RET, RFTN1, RFTN2, RGS12, RHBDL1, RHBDL2, RHOBTB2, RHOU, RHPN2, RIMBP2, RIMKLB, RIPOR3, RIT2, RMDN2, RNASE8, RNF103, RNF103-CHMP3, RNF14, RNF145, RNF19B, RNF207, RNF213, RNF220, RNF223, RNF32, RNFT1, ROR2, RPH3AL, RPL15, RPL7, RPL7L1, RPP21, RPRM, RPS10, RPS15, RPS16, RPS6KA5, RRM2, RSF1, RSRP1, RSU1, RTEL1, RTL8C, RTN1, RTN4RL1, RTRAF, RUNX2, RXYLT1, RYR2, RYR3, S100Z, SACK1D, SACK1E, SACK1G, SACK1H, SARM1, SBF1, SBNO2, SCGN, SCIN, SCML2, SCUBE1, SDF2L1, SDK1, SDK2, SEC14L6, SEC22C, SEC61A2, SELENOI, SELENOK, SEMA5A, SEMA6C, SERBP1, SERHL2, SERINC5, SERPINB6, SERPINH1, SETD1A, SETD3, SETD5, SFMBT2, SFTPB, SGPP2, SH2D3C, SH2D4B, SH3BP5L, SH3GL1, SH3KBP1, SH3RF1, SH3RF2, SH3TC1, SHANK1, SIGLEC7, SINHCAF, SIRPB2, SIT1, SIX4, SLC10A2, SLC12A1, SLC13A3, SLC22A11, SLC22A23, SLC23A2, SLC25A19, SLC25A21, SLC25A33, SLC25A37, SLC29A1, SLC2A6, SLC30A1, SLC35A3, SLC35A5, SLC36A1, SLC37A1, SLC38A3, SLC39A10, SLC39A11, SLC39A6, SLC41A1, SLC43A2, SLC44A2, SLC45A3, SLC45A4, SLC47A1, SLC4A5, SLC6A11, SLC6A20, SLC7A11, SLC7A5, SLC9A3, SLITRK4, SLMAP, SLTM, SMAD4, SMAD9, SMARCE1, SMG6, SMIM5, SNCAIP, SNED1, SNRNP200, SNRPB2, SNRPN, SNTB1, SNTG2, SNX29, SNX5, SNX6, SNX8, SORBS1, SORCS1, SORCS2, SOX1, SOX5, SPAG17, SPAG9, SPATA16, SPATA3, SPATA31E1, SPATA33, SPATA46, SPATS2L, SPCS3, SPECC1, SPICE1, SPIRE2, SPP1, SPRYD4, SPTBN1, SRCIN1, SREBF2, SRRM2, SSBP3, SSTR1, SSX5, ST3GAL3, ST6GALNAC5, STAG1, STAM, STAMBP, STARD4, STIM1, STK3, STK32C, STK39, STON1-GTF2A1L, STRADA, STX18, STX2, SUCLG1, SUGCT, SULF1, SULT4A1, SULT6B1, SV2A, SVIL, SVOP, SYDE2, SYNE2, SYNGAP1, TACC2, TACR1, TADA2A, TAF10, TAF3, TAF4, TAGAP, TANC2, TAPBP, TAX1BP1, TBC1D16, TBC1D24, TBC1D5, TBCD, TBL1X, TBL1XR1, TBX1, TCEAL5, TCF25, TCF4, TCF7, TCF7L2, TEAD4, TEC, TECPR1, TEKT5, TENT4A, TENT5A, TESC, TET2, TEX2, TF, TFAP2A, TFDP2, TFE3, TFIP11, TFPI, TGFBRAP1, THAP2, THAP9, TIPARP, TJP1, TLCD4-RWDD3, TLE4, TM7SF3, TMC6, TMCC1, TMEM132B, TMEM132D, TMEM170A, TMEM229B, TMEM232, TMEM240, TMEM258, TMEM263, TMEM273, TMEM98, TMPRSS12, TMPRSS9, TNF, TNFRSF13B, TNFRSF21, TNNI3, TNR, TNRC18, TNXB, TONSL, TP53BP2, TP63, TPBG, TPTE, TRADD, TRAF1, TRAF3, TRAM1L1, TRAPPC11, TRAPPC3L, TRAPPC8, TRDMT1, TRIM14, TRIM26, TRIM29, TRIM39, TRIM55, TRIM60, TRIM67, TRIP10, TRIQK, TRPM8, TSHZ1, TSHZ2, TSNARE1, TSPAN10, TSPAN18, TSPAN5, TSPYL4, TTBK2, TTC28, TTC39A, TTC6, TTC7B, TTYH1, TUBA4A, TUBB3, TUBB4A, TUBGCP6, TUT4, UACA, UBA1, UBA2, UBAC1, UBE3A, UBE3C, UBE3D, UBR2, UBTD1, UFSP2, UGT1A6, ULBP1, UNC45A, UNC5D, UNC80, UNKL, UPK1B, UQCR11, URB1, USP36, USP45, USP48, USP54, UST, UTS2, UTS2B, UVSSA, VARS1, VAV2, VDAC2, VEGFA, VGLL4, VIRMA, VMP1, VOPP1, VPS13A, VPS39, VPS4A, VPS52, VPS53, VPS8, VTI1A, WDHD1, WDR13, WDR45B, WDR7, WDR82, WDR90, WFDC1, WNT10B, WNT5A, WNT7A, WRAP53, WSCD2, WWC2, WWOX, WWTR1, XAF1, XAGE5, XBP1, XKR5, XKR6, XKR9, XPO7, XRCC3, XRCC6, XTBD1, YPEL4, YWHAB, YWHAE, YWHAZ, ZBED8L, ZBTB12, ZBTB21, ZBTB3, ZBTB44, ZBTB46, ZBTB48, ZC3H12D, ZC3H14, ZC3H3, ZC3H7B, ZDHHC23, ZFAT, ZFHX3, ZFP2, ZFP36L2, ZFP41, ZFPM1, ZFPM2, ZFR2, ZIC4, ZIC5, ZKSCAN1, ZNF229, ZNF23, ZNF251, ZNF266, ZNF281, ZNF333, ZNF382, ZNF439, ZNF48, ZNF518B, ZNF521, ZNF526, ZNF623, ZNF624, ZNF695, ZNF697, ZNF710, ZNF764, ZNF780B, ZNF787, ZNFX1, ZRSR2, ZSCAN2, ZWINT

Column: 41598_2018_20287_MOESM5_ESM.xlsx-Supp_4d_Base_v_Unloading-Gene_Symbol
Caption: each experimental condition compared to baseline, identified large alterations in DNA methylation profiles (Fig. **4A**)  Supplementary File 4 (SM5)
Genes (1437): AAR2, AARSD1, ABCA10, ABCA2, ABCA3, ABCA4, ABCB5, ABCC1, ABCC12, ABCD4, ABHD10, ABHD17A, ABR, ABTB3, ACAP3, ACLY, ACO2, ACOX3, ACSF3, ACTB, ACTN1, ACVR2A, ADA, ADAMTS18, ADAMTS2, ADAT1, ADCY3, ADCY5, ADGRA3, ADGRB1, ADGRL3, ADPRH, ADRA1B, AFF2, AFF3, AFMID, AGBL2, AGO2, AGPAT3, AGRN, AHNAK, AIFM1, AKT1, ALDH1A3, ALDH3B2, ALDH8A1, ALK, ALKBH1, AMBRA1, AMOTL1, AMPD2, ANAPC5, ANGPT1, ANGPTL5, ANK3, ANKFN1, ANKH, ANKMY1, ANKRD11, ANKRD34C, ANKRD35, ANKRD40, ANKRD65, ANO1, ANO2, AP2A2, AP4E1, APBA1, APBB2, APCDD1L, APLP1, APOBEC3C, AQP11, ARAP2, ARCN1, ARF1, ARHGAP21, ARHGAP27, ARHGAP45, ARHGEF10, ARHGEF10L, ARHGEF26, ARL1, ARMC2, ARNT2, ARPC1B, ARPC2, ARPC5L, ARSB, ARSI, ASCL2, ASIC4, ASXL3, ATAD2B, ATF6B, ATF7, ATMIN, ATP10A, ATP11A, ATP13A1, ATP1A2, ATP2B3, ATP2C2, ATP6V0A1, ATP6V0A2, ATP6V0E2, ATXN3L, AVEN, AXIN1, AZIN1, BANP, BAP1, BBS4, BBS7, BBX, BCAN, BCAR1, BCAT2, BCL2L1, BCR, BEGAIN, BEND4, BIK, BLACAT1, BLOC1S2, BMERB1, BNC2, BNIP3, BRAP, BRD2, BRF1, BRIP1, BSDC1, BTD, BTK, BTN2A1, C11orf24, C11orf96, C13orf42, C14orf119, C19orf67, C19orf81, C1QC, C1QL1, C1QTNF2, C1orf56, C2CD2L, C3orf18, C4orf51, C5orf24, C8orf34, C8orf76, C9orf40, CA10, CA4, CACNA1A, CACNA2D2, CACNA2D4, CACNG8, CADM2, CADPS2, CALB1, CALD1, CALML5, CALY, CAMKK2, CAMTA1, CAND1, CAPRIN2, CAPS2, CARNMT1, CARS2, CASP1, CASP2, CASS4, CCBE1, CCDC125, CCDC134, CCDC15, CCDC171, CCDC182, CCDC24, CCDC6, CCDC7, CCDC82, CCL24, CCM2L, CCND3, CCSER2, CD1D, CD226, CD82, CDC37, CDCA8, CDCP2, CDH1, CDH4, CDH6, CDK14, CEACAM5, CELF1, CELF2, CELF4, CELSR2, CEMIP, CENPK, CEP41, CEP78, CERKL, CERS4, CFAP221, CFAP74, CFAP77, CFAP97, CGAS, CHD1L, CHD6, CHLSN, CHRD, CHRDL2, CHST2, CILP2, CIROZ, CIT, CITED2, CKLF, CKLF-CMTM1, CLDN18, CLIP1, CLK1, CLPSL1, CLXN, CMYA5, CNBP, CNGB3, CNOT1, CNOT6, CNST, CNTLN, CNTN4, CNTNAP2, COBL, COL11A2, COL14A1, COL15A1, COL22A1, COL23A1, COL5A1, COL6A5, COL9A2, COMMD10, COMMD5, COPB2, COPS4, COPS6, COX5B, CPEB1, CPEB3, CPLX1, CPNE5, CPQ, CPSF2, CRADD, CRHR1, CRIM1, CRNKL1, CRY1, CRYBA4, CRYL1, CRYZL1, CSDE1, CSNK1D, CSNK1G1, CSRNP1, CSRNP2, CSTF1, CSTPP1, CTBP2, CTNNA2, CTNNBL1, CTRB2, CTSG, CTSZ, CXXC1, CXXC5, CYB561D1, CYB5R2, CYFIP2, CYP26B1, CYP27A1, CYP2J2, CYP3A7-CYP3A51P, CYP4V2, CYRIA, CYSLTR2, D2HGDH, DAAM2, DAB2IP, DACH2, DAPK1, DARS2, DBR1, DCAF12, DCAF15, DCAF4L1, DCBLD2, DCDC2C, DCPS, DCTN5, DCUN1D1, DCUN1D2, DDAH2, DDC, DDX52, DEFB118, DENND1A, DENND2B, DENND3, DENND5B, DGCR8, DGKQ, DHCR7, DHPS, DHX34, DHX40, DHX8, DHX9, DIP2C, DLEC1, DLG2, DLG5, DLGAP2, DMAC2L, DMD, DNAH17, DNAJB12, DNAL4, DNASE1L1, DOCK4, DOCK8, DPH6, DPP3, DRC7, DSCAM, DSCAML1, DSG2, DSP, DTNBP1, DTWD2, DUOX1, DUS1L, DUSP23, DYNC1I1, DZIP1L, E2F5, ECE1, EDEM1, EDNRA, EDNRB, EEA1, EEPD1, EFCAB5, EGFL8, EGFLAM, EGFR, EHD3, EHMT1, EHMT2, EIF1, EIF3H, ELAPOR2, ELAVL4, ELL, ELMO1, EMC1, EMG1, ENAH, ENTREP2, EOGT, EPB41L3, EPB41L4A, EPC2, EPS15L1, ERAP2, ERH, ERI3, ERICH1, ESRP1, ESRRB, ESX1, ESYT1, ETS2, EXD3, EXOC2, EXOC6B, EYA4, EYS, FA2H, FAAP20, FAM107A, FAM110C, FAM114A2, FAM171A2, FAM177A1, FAM180A, FAM53B, FANCL, FANK1, FBLN1, FBLN2, FBXL17, FBXL5, FBXL7, FBXO2, FBXO21, FBXW10B, FBXW9, FCAMR, FCRL6, FER1L5, FEZ1, FEZF2, FGF13, FGF5, FGFR1, FHIP1A, FHIT, FIBCD1, FILIP1L, FLII, FLOT1, FLYWCH1, FMNL2, FOXH1, FOXK1, FOXO6, FOXP1, FPGS, FPR2, FRK, FRMD4A, FSTL4, FTL, FUCA1, FYN, FYTTD1, FZD7, GABBR1, GABRA5, GABRD, GABRQ, GAD1, GADD45G, GALM, GALNT11, GALNT7, GANC, GARIN1B, GAS2, GAS2L1, GATA4, GATD3, GCFC2, GCLC, GCLM, GET4, GGTLC2, GIMAP7, GIMAP8, GIN1, GIPR, GLDN, GLI3, GLRA3, GLRX3, GLRX5, GLUL, GNA12, GNPTAB, GOLGA3, GPATCH2, GPC1, GPC5, GPD1L, GPR107, GPRC5A, GPX6, GRAMD1C, GRAMD2B, GREM1, GRHL1, GRHL3, GRIA4, GRID2, GRIK2, GRIK3, GRIN2A, GRIP1, GRM1, GRM3, GSDMB, GSE1, GSS, GSX1, GTF2A1, GTF2B, GTF3C2, GUK1, H3C4, HAUS8, HDAC4, HDAC8, HDAC9, HDGFL2, HDLBP, HEATR3, HECTD4, HECW2, HEG1, HELT, HERC3, HEXIM1, HEY1, HIPK4, HIVEP2, HLA-DQB1, HLA-F, HMBOX1, HNRNPUL1, HOXA11, HOXC10, HOXC4, HOXD8, HPF1, HPS1, HPS4, HRNR, HS3ST4, HSD11B1L, HSDL2, HSPG2, HYAL3, ICA1L, ICE2, IFIT3, IFNAR2, IGDCC3, IGF2BP1, IGFBP7, IGSF22, IKZF1, IL13, IL13RA2, IL15, IL16, IL17RB, IL19, IL2RA, IL33R, IL36B, IMMP2L, IMPDH1, INAFM1, ING1, INPP1, INPP5A, INPP5F, INSM1, INSR, INTS10, INTS11, IPO7, IQCJ-SCHIP1, IRAG2, IRAK3, IRX6, ISG15, ISM2, ITGB1BP2, ITIH6, ITLN1, ITPK1, ITPRIPL2, ITSN2, JADE3, JAK2, JAKMIP1, KALRN, KCNAB1, KCNC2, KCNG4, KCNH4, KCNH8, KCNK1, KCNQ1, KCNQ5, KDM2A, KDM2B, KDM3A, KDM4C, KDM7A, KDR, KIAA0232, KIAA0513, KIAA0825, KIF14, KIF5A, KIF6, KIFC3, KLF8, KLHDC1, KLHDC4, KLHL22, KLHL24, KLHL42, KLHL7, KLK7, KMO, KRT1, KRT222, KRTAP10-12, KRTAP9-2, KSR2, L3MBTL4, LAD1, LAMB3, LBH, LDB2, LDHB, LDLRAD3, LDLRAD4, LGALS7, LGR4, LHX4, LIMA1, LIMCH1, LIME1, LITAF, LMLN, LMO7, LMTK2, LPCAT1, LRAT, LRBA, LRCH3, LRIG1, LRPAP1, LRRC14, LRRC24, LRRC34, LRRC39, LRRC49, LSAMP, LSM10, LSM5, LST1, LTA, LTBR, LUC7L2, LY6D, LYPD6, MACROD1, MAD1L1, MADCAM1, MAGI2, MAL2, MAN1C1, MAP1B, MAP2K3, MAP3K15, MAP3K7, MAP4, MAP6, MAPDA, MAPKAPK2, MAPKAPK5, MAPKBP1, MAPT, MARVELD3, MAST1, MATN2, MBD3L2, MBNL2, MBOAT2, MCF2L, MCF2L2, MCM8, MCPH1, MCTP1, MDH1, MECOM, MECR, MED16, MEPE, MESD, MEST, METTL25B, METTL2A, METTL3, MFGE8, MGST2, MIB2, MICA, MICAL3, MITF, MLH1, MLXIP, MLYCD, MMGT1, MMP21, MN1, MPDZ, MPHOSPH9, MPPED2, MPRIP, MPST, MRAP, MRM2, MROH6, MRPS27, MRPS5, MRTO4, MTFR2, MTMR10, MTMR11, MTR, MTSS1, MTUS1, MTUS2, MUC20, MVD, MXI1, MYCBPAP, MYH7, MYLK4, MYO15A, MYO16, MYO1C, MYO1D, MYO7A, MYO9B, MYOM1, MYOZ1, MYRIP, MYT1L, NAA50, NAGK, NARS1, NAV2, NBPF8, NCAPD2, NCBP2AS2, NCKAP5, NDP, NDRG3, NDUFAF4, NDUFB3, NDUFS1, NEFH, NEUROD2, NEXMIF, NF1, NFE2L3, NFIX, NFU1, NGEF, NHERF1, NHP2, NHS, NHSL1, NHSL3, NIN, NIPAL2, NIPBL, NIT2, NKX2-6, NLRP14, NME9, NNT, NOB1, NOS1, NOS1AP, NOSTRIN, NOTCH2, NOTCH4, NOTO, NOTUM, NPC1, NPDC1, NPFF, NPHP4, NPLOC4, NPM1, NPPA, NPVF, NPW, NR0B1, NR1D1, NR4A1, NRIP1, NRXN2, NRXN3, NSD2, NSD3, NSDHL, NSMCE2, NSUN6, NT5C, NTM, NUDT19, NUP85, OAZ3, OBSCN, OBSL1, ODF2, OLFML3, OOEP, OPCML, OR5AU1, ORC2, ORC4, OSBPL3, OSBPL9, OSGEP, OTOP3, OVGP1, P2RX3, P3H2, P4HA2, PACRG, PACS2, PADI1, PAGR1, PANK3, PARD3, PARK7, PARL, PARN, PASD1, PAX5, PAX6, PBK, PBX1, PCDH19, PCDH7, PCDHB6, PCDHGB2, PCED1A, PCF11, PCGF3, PCK1, PCNT, PCSK5, PCSK6, PDE10A, PDE1A, PDE3B, PDE6B, PDGFB, PDK2, PDLIM1, PDLIM2, PDLIM3, PDLIM5, PDZD2, PDZD4, PEAK1, PEG3, PELI2, PELO, PES1, PEX11G, PEX3, PEX5, PFKL, PGAM5, PGLYRP2, PHB1, PHETA1, PHF11, PHF12, PHF21A, PHF8, PHGDH, PIANP, PICALM, PID1, PIEZO2, PIGL, PIGN, PIGZ, PIK3IP1, PIP4K2A, PIP4K2C, PITX1, PITX2, PIWIL2, PKD1, PKMYT1, PKNOX1, PKNOX2, PLA2G1B, PLAGL1, PLAUR, PLBD2, PLCB3, PLCH2, PLCZ1, PLD1, PLEKHA5, PLEKHG1, PLEKHG3, PLEKHG4B, PLEKHG6, PLEKHH3, PLEKHM3, PLEKHN1, PLIN3, PLIN5, PLN, PLP1, PLPP4, PLXNA1, PLXNA4, PLXNC1, PNKD, PNLIP, POFUT1, POFUT3, POLQ, POLR1A, POLR2F, POLR3D, POLRMT, POM121, POMC, POMGNT2, POU2F2, PPARA, PPL, PPM1H, PPM1K, PPP2R5C, PPP2R5D, PPP3CC, PPP4R3A, PPP4R3C, PPRC1, PRAG1, PRAMEF4, PRCD, PRDM16, PRDM5, PRICKLE2, PRIM2, PRKAG2, PRKAR1B, PRKCA, PRKCSH, PRKCZ, PRKDC, PROB1, PROSER2, PRPF38B, PRPF8, PRR23D2, PRR35, PRR36, PRR9, PRRC2A, PRRT1, PRSS48, PSMC4, PTAFR, PTGES3L, PTGR3, PTPN22, PTPN5, PTPN9, PTPRD, PTPRJ, PTPRM, PTPRN2, PTPRT, PTPRU, PWWP2B, PXN, PYGL, QNG1, RAB10, RAB27A, RAB2A, RAB3IL1, RABEP2, RABGAP1L, RAC1, RAD54L, RADIL, RAF1, RAI1, RALBP1, RAP1GAP2, RAPGEF1, RAPGEF5, RAPGEFL1, RASA3, RASD2, RASGEF1A, RASGRF1, RBBP7, RBFOX3, RBM19, RBM25, RBM33, RBM47, RCC1L, RCC2, RDX, RELB, RELN, RERE, RET, RETREG1, RFC3, RFTN1, RGS12, RGS5, RGS6, RHBDD1, RHOBTB3, RIMBP2, RIMS2, RINT1, RNASE8, RNASEH2B, RNF103, RNF185, RNF213, RNF217, RNFT1, RPA2, RPL12, RPL30, RPL7, RPRML, RPS21, RPS24, RPS6KA2, RPS6KA5, RPTOR, RRP15, RRP1B, RTN1, RTN4, RTN4RL1, RTRAF, RUBCNL, S100A9, SAC3D1, SALL4, SAMD11, SAMD12, SAMD4B, SAMM50, SARM1, SARNP, SARS2, SAXO1, SAXO5, SBSN, SCAP, SCG5, SCGB1D4, SCN2B, SDK1, SDK2, SDR16C5, SEC14L1, SEC14L6, SEC61A2, SELENOM, SELENOW, SERF2, SERGEF, SETBP1, SETD3, SEZ6, SFI1, SFRP2, SGIP1, SGSM2, SH2B1, SH2B2, SH3BP5L, SH3GLB1, SH3GLB2, SH3KBP1, SH3PXD2A, SHANK1, SHARPIN, SHF, SIGIRR, SIK3, SIL1, SIPA1L3, SLC12A1, SLC12A7, SLC16A7, SLC1A3, SLC22A3, SLC23A2, SLC24A4, SLC25A19, SLC25A28, SLC25A31, SLC29A4, SLC2A14, SLC30A10, SLC35A3, SLC35F3, SLC38A7, SLC39A14, SLC39A8, SLC40A1, SLC41A1, SLC4A2, SLC4A8, SLC51A, SLC52A2, SLC5A6, SLC6A3, SLC7A1, SLC9A1, SLC9A3, SLC9D1, SLITRK1, SLTM, SLX9, SMARCD1, SMCO3, SMG1, SMIM1, SMIM9, SMOC1, SMOC2, SMPD3, SMURF1, SMYD3, SNAPC1, SNAPC3, SNRK, SNRPB, SNTG2, SNX24, SNX25, SNX27, SOBP, SORBS3, SORCS1, SOX9, SPACA1, SPAG9, SPATA46, SPATS2L, SPDL1, SPHK1, SPIDR, SPIN3, SPIRE2, SPMIP10, SPMIP11, SPNS2, SPON2, SPOP, SPOUT1, SQLE, SRCIN1, SRL, SRPRB, SRRM4, SRSF4, SSBP3, ST18, ST3GAL4, ST6GALNAC5, ST7, STAC3, STAG1, STARD4, STAU2, STK32B, STK35, STMN1, STT3A, STYX, SUN5, SUSD1, SUSD4, SUSD6, SVOP, SYBU, SYN2, SYN3, SYNGR3, SYNGR4, SYNJ2, SYT2, SYTL2, TACC2, TAF6L, TAFA2, TAFA5, TANGO2, TAOK2, TAOK3, TAP2, TAPBP, TAPBPL, TAPT1, TARBP1, TAS2R19, TAT, TBC1D12, TBC1D2, TBC1D22A, TBC1D25, TCIRG1, TDRD1, TDRD9, TENM3, TENM4, TENT5A, TET3, TEX35, TGIF2, THBS1, THEM4, THSD4, THSD7A, TIAL1, TIGD6, TIPARP, TJP1, TJP3, TLCD3B, TLE1, TLL2, TM9SF2, TMC5, TMCC1, TMCC3, TMCO4, TMED5, TMEM109, TMEM123, TMEM131, TMEM163, TMEM169, TMEM170A, TMEM178A, TMEM186, TMEM204, TMEM98, TMOD2, TNF, TNFRSF13B, TNFRSF4, TNFSF18, TNN, TNNT1, TNRC6B, TNXB, TOMM40, TOP1MT, TP73, TPBG, TPCN2, TPD52, TPO, TPST2, TRAF1, TRAF7, TRAK1, TRAM1L1, TRAPPC12, TRAPPC9, TRH, TRIM3, TRIM35, TRIM39, TRIM41, TRIM62, TRIM67, TRIM73, TRIT1, TRMT61B, TRPM2, TRPS1, TRPT1, TRPV1, TRRAP, TSHB, TSNARE1, TSPAN13, TSPAN18, TSPY2, TSR3, TSSC4, TTC39A, TTC6, TTL, TTLL12, TTN, TUBB2B, TVP23A, TVP23C, TYW5, U2AF1, UBAP2, UBASH3B, UBE2B, UBE2I, UBE2L6, UBE2N, UBE2Q2, UBE2V2, UBE3B, UBE3C, UBE3D, UBE4A, UBIAD1, UBR2, UBR4, UBTF, UFD1, UFM1, ULK4, UMAD1, UNC45A, UNC5D, UNC79, UNC93B1, UPF3B, UQCRB, UQCRH, URGCP, USF1, USP13, USP4, VAPB, VARS2, VEPH1, VIPR2, VPREB1, VPS39, VPS53, VRK3, VSTM2L, VTI1A, VWA3B, WAC, WARS1, WDR13, WDR20, WDR25, WDR45B, WDR62, WDR75, WDR86, WDTC1, WFDC1, WIPI1, WIPI2, WNK2, WNT10A, WNT3, WNT9B, WRAP53, WSCD2, WWC3, XCR1, XRCC4, XTBD1, YEATS2, YIPF4, YTHDC1, ZBED8, ZBP1, ZBTB16, ZBTB20, ZBTB40, ZBTB7A, ZBTB7C, ZC2HC1C, ZC3H11D, ZC3H12A, ZC3H12C, ZCCHC12, ZCCHC8, ZFAND6, ZFHX3, ZFP2, ZFP36L2, ZFP41, ZFPM1, ZFPM2, ZFYVE28, ZHX2, ZIC4, ZKSCAN2, ZKSCAN3, ZKSCAN7, ZMIZ1, ZMYND11, ZNF225, ZNF281, ZNF334, ZNF367, ZNF383, ZNF420, ZNF423, ZNF445, ZNF493, ZNF562, ZNF605, ZNF649, ZNF665, ZNF668, ZNF688, ZNF697, ZNF71, ZNF710, ZNF780A, ZNF780B, ZNF805, ZP4, ZRANB3
